Paper: PMC5481739
Source: Rummagene, which extracts columns of genes from supplementary tables. Genes are given as human symbols even where the study used another organism, and not in the table's order.

Column: ncomms15816-s4.xlsx-Supp_Data_3-Unnamed_7
Caption: Supplementary Data 3Somatic mutations. Somatic SNVs and INDELs, called by MuTect and Pindel, respectively, and detailed. Only SNVs with at least 10 total reads and 0 variant reads in normal (non-tumor) samples included. Only INDELs passing manual (visual) inspection are included. See Methods. AA = amino acid; AAF 1kg All = minor allele frequencies in the 1000 genomes database (all populations); COSMIC = Catalogue of Somatic Mutations in Cancer identifier; CADD = combined annotation dependent deletion score; Ref = reference (nonvariant) allele; Alt = alternate (variant) allele; VAF = variant allelic fraction (variant reads divided by total reads, expressed as a percentage); chr: chromosome; High confidence and candidate drivers are as classified in Tamborero et al., 2013. MTOR signaling genes as classified per KEGG pathway hsa04150
Genes (218): KIF26B, GALC, CFAP47, TP53I13, DNMT3A, STMN2, HECTD1, ZFY, DCX, TJP1, APBB2, ANKIB1, A2M, PCNX4, UGT1A6, PANK2, PCGF5, POP1, KHNYN, LMTK1, C17orf75, TTLL6, PSMC1, RHOG, NINL, TRIM66, VAV2, ABL1, SIPA1L2, SYNE2, WDR81, KANSL1L, PCOLCE, SP100, UNC5CL, KPNA2, HECW1, FLG, TRIM25, RAB6B, TMEM231, MT-ATP6, XRN2, METAP1, OR5H15, HSPG2, SELP, GAK, PCDH15, KIF4A, SVIL, TMEM131, FGG, OR2B2, C2CD4A, CNTF, ARID1A, PITPNM3, DVL3, NPHP1, LCOR, SUPT16H, BUB1, ACSL3, TENM2, TOP2B, XPNPEP2, SCN5A, HLA-F, COL14A1, FLNB, CUL7, NT5DC2, RARB, GRK4, SMG9, MTMR1, PKD1, RAB5IF, DHRS13, LAMB2, ALDH1L1, TYMP, SS18, SF3B2, WNK3, CUX1, CRYL1, DEF8, PDPR, CACNA1E, DNAH8, FAAH2, CACNA1G, MED13L, COL5A2, CCT2, MRPL2, TMEM184A, MTRR, TBXAS1, NCOA1, MRPS23, PCDHGC3, TM6SF1, ARHGEF40, PCDHGA1, POU5F1B, FCAMR, CKMT1B, ZFP64, PGF, SERPIND1, DSG3, PIGW, CHD9, KIAA0825, NBPF9, SMOC1, BMPR1A, FSIP2, SLC34A3, EEF1AKMT3, LAMP3, TMPRSS15, SLC25A48, GDAP1, PAX4, TTLL7, IL10RA, GTSE1, PAX1, PDE4A, FBXO45, SBF1, DNAJC27, EP300, POMT1, PRDM2, SLC6A20, PARP14, C1QTNF1, ACSF2, AMIGO3, NMT2, VPS18, NOTCH3, CUEDC1, OR2S2, F7, ZNF512B, ART5, TRAPPC2L, UMOD, NEK3, ABHD1, ZNF582, APOA2, GLUD2, KCNJ14, TDP1, MGLL, APLP1, LIMK1, NACA2, SLC27A1, ST3GAL6, WSB1, CNKSR1, TSNARE1, NSD1, CSNK2A1, ACP4, GABRP, MPRIP, TMCC3, PXDNL, SLC12A7, GSDMC, KCNJ6, NRBP1, KNDC1, CLEC4E, CASZ1, FAM110C, ENDOD1, MAP3K9, NF1, ZC3H18, MSRA, GOSR2, FKBP1C, CHD1L, SEC62, MMADHC, DISP3, MCM3AP, SMPD4, HERC1, MYH7B, FHDC1, CEP126, DUSP4, NPY5R, CORO2B, FUT3, XPC, VAV3, ABCC11, ZNF185, KIF20B, ATP1A3, MISP, ONECUT1, OR5AR1, ADARB2, SLC35E1, TBK1

Column: ncomms15816-s7.xlsx-Supp_Data_6-Unnamed_1
Caption: Supplementary Data 6RA-specific methylation. CpG probes methylated specifically in RAs are included. Genes that CpG probes map to, if any, are included ("---" indicates no linked genes). See Methods
Genes (104): DLX2, CCDC85C, EPOR, GTF3C5, CYB561, ZNF331, TLL2, CANX, SYNPO, RTN4RL1, SLC1A2, PTCH2, LRRC4B, ISL2, BPI, WDR86, SLC30A2, SHISA3, NDRG4, CRYGN, ADAMTSL5, B4GALT6, UBE2Q2, SLIT2, HLA-E, TENT5A, TMEM178A, SDCCAG8, CDH15, TSLP, PRXL2A, DGKI, DGKE, HOXD13, DDOST, SCRN1, DOK6, ZNRF3, BTBD19, LHX6, MECOM, ALX4, SOCS3, CD81, ICAM5, LPCAT2, TTC12, CAMK2A, LIN28B, MNX1, NKX6-1, CCNA1, NEURL1, SIX2, EVX2, PTPRU, TNS2, ZIC2, CD164L2, WT1, UPP1, RASIP1, MDP1, HOXA13, DGCR6, TP53INP2, OXR1, MPPED2, APBB2, LTK, DLX5, CHRNB1, RFX8, CRTAC1, FAM181B, ABR, COL9A2, CHPF, OSR1, PDE1A, KCNN2, PLK4, SKIDA1, STX16, MEOX2, OCA2, ADCY1, ARMC3, PHACTR3, WDR90, SP9, TRIM72, ATP6V0C, NKX3-2, ZNF248, ARHGAP35, EFNA3, RRAS2, OTX1, FUT1, DCBLD1, SPON2, PLD5, FUT2

Column: ncomms15816-s8.xlsx-Supp_Data_7-Unnamed_3
Caption: Supplementary Data 7Differentially expressed genes in RAs compared to non-TSC kidneys. Differentially expressed genes included with log2 fold-change (RA / NK) +/- > 2 with FDR-adjusted p < 0.001 are included. T = t-statistic; B = b-statistic. See Methods
Genes (1209): BBOX1, CLEC18A, PCARE, S100A14, IRX2, SPOCK2, HNF1A, BSND, CNKSR1, ENAM, CFAP57, POLB, CCDC150, RIPK4, PKHD1, KCNK13, KCNJ1, RHPN2, GRHL2, PMEL, CDC20B, NR1H4, SLC16A4, PPP2R3A, SLC5A1, STON2, H2AJ, CRHBP, SLCO4C1, SPEF2, SAMD5, SH2D3A, DNAAF11, ACTN1, C2orf15, TRPV4, DNAJC22, DEPDC1B, ATP1A1, DPYS, GC, UGT1A6, SOST, SLC12A1, BNIPL, CTXN3, FECH, AQP3, INSRR, FBXO32, KLK1, LGR4, PIPOX, KCNJ16, SYNPO2, TRPM3, EPS8L2, PCSK7, VWA2, NPHS2, OGN, FAM3B, IGFALS, SHMT1, P3H2, SLC7A9, SMTNL2, SPINT2, CLDN1, CFAP70, LGSN, POF1B, SKIDA1, LRRC19, SCNN1G, GGT6, RHPN1, SAPCD1, IMPA2, GGTLC2, NLGN1, IGF2BP1, TRIM15, ACADM, MISP, FXYD2, WWC1, NLRP6, SLC60A1, CYGB, EPPK1, PLAAT3, DDN, FGFR2, PLEKHA7, UNCX, GPR39, AFM, LZTS3, CTSV, FIGNL2, WNK4, MNMIP1, BARX2, ACMSD, USP2, COL19A1, IL17RB, PON3, AOC1, TPPP2, C1QC, USH2A, CCDC198, DSP, DDC, PPARG, KCNJ13, CAVIN4, OXGR1, CD99, SLC22A3, SLC34A1, ENTPD8, LEAP2, VDR, GIPC2, TMEM184A, OLFM4, RPS6KA6, CALCA, ADAMTS15, XYLB, EPHA7, TRPV5, SCNN1A, UGT3A2, CSTB, SHROOM3, TESMIN, CHST13, HEPACAM2, CWH43, SLC17A1, RAP1GAP, IL1R2, TACR3, ALDH8A1, DENND1C, AMN, ALPK2, MUC4, SALL3, SLC9A4, TMEM171, SLC15A2, PNP, TMEM139, PLCH2, ENPEP, LRP3, GCGR, MYO7B, TNK1, GLDC, CDCP1, NSUN7, FER1L6, SIGLEC11, IYD, RGL3, KCNK5, CLIC5, MYL3, EXOC3L4, MUC1, ACTA2, LIME1, SRARP, KSR2, SERPINF1, MGAT4A, UPB1, SLC23A3, SCNN1B, GLYATL1, NELL1, ADAMTS17, C9orf43, IQUB, ARHGEF16, RASAL1, PRDM16, HELT, CDH6, ERBB2, GPRIN2, EBF1, SLC26A9, MUC13, CALML3, CDH16, MUC20, CCDC178, CLDN14, KCNJ10, TMEM207, FMO4, TLN2, MOGAT3, CYP4F3, FLRT1, C12orf56, HNF1B, CUBN, CREB3L3, HPN, NRTN, NUPR2, SLC43A3, MRLN, GLIS2, ASXL3, ADGRG6, TPMT, SVOPL, LRRN4, CHRDL1, PAX2, ERVMER34-1, RIPOR3, RTL4, NAALADL2, RALYL, LRRK2, WNT8B, ANXA3, PRR35, CCDC148, SPECC1, CLEC18B, ELMO3, SLC22A13, SLC12A3, KLF5, DEGS2, INAVA, KDF1, DEPTOR, CLDN10, PRSS3, LLGL2, AFAP1L2, EPCAM, ELF3, ITGB3, GK3, WFDC2, TMEM238L, MRO, LRRIQ1, NHSL3, CLDN7, PAQR5, RHOF, SH3PXD2B, NXNL2, MYLK, PRODH2, SLC17A4, TMPRSS4, MAEL, SLC26A7, KRT7, RHOV, CGNL1, NUGGC, RBM47, GP1BA, MYLK4, SLC15A1, SLC28A2, TFAP2B, CYP2B6, CASR, EPN3, GLOD5, CCDC181, PAX8, SH3GL2, USP43, RASSF10, CCDC186, TNFRSF19, KHK, CAPN13, IQCH, BMP7, HOXB6, PELI2, ILDR2, GJC1, KCNE1, IRX1, DACT2, LRCH2, C5AR2, MFGE8, TKFC, PLEKHD1, KIAA1958, TM6SF2, CYP4A22, CD24, ERICH4, C14orf132, AQP2, CES3, GAS2, REPS2, CA12, UNC5CL, COL4A4, APOC3, DAO, NPR3, KMO, CLEC18C, ERBB3, AGXT, TMEM178A, CCSER1, MSLN, GPT, POU3F3, SHISA9, SCN1B, PCK1, CFAP96, PAH, FMO1, EVPL, SGPP2, TTC22, FABP1, GDF11, NHLRC4, TGFA, LHX4, EDN2, NOL4, HNF4A, NAGS, ENPP7, FSIP1, PRKCQ, FBXO15, RAP1GAP2, CXCL14, SLC25A21, VIL1, LHX1, ZNRF3, SLC5A10, GBA3, ARSL, DACH1, DEPDC7, BHLHE41, SPTBN2, ALDOB, WFS1, ACY1, SLC45A1, MAP1A, DNAI7, MTTP, APOH, DNAAF3, ENTPD5, KL, SLC5A12, MT1H, FOLR1, NTRK1, PLGLB1, TMEM252, LGALS2, CELSR2, NHERF4, SLC5A2, ACE2, ALDH6A1, ABR, MSX2, TDRD1, PLA2G12B, SAMD11, HGD, WNT9B, NTNG1, CLCN5, CLRN3, TMEM106A, MORN1, DNAH5, CLDN4, TUBAL3, PRSS22, GNG11, PACRG, AVPR2, TGFBR3L, KLHDC7A, SLC7A5, KCNQ1, VAV2, SALL1, STK32B, CPN2, GXYLT2, TSPAN33, CYP17A1, CLTRN, ADRA2C, SYNE4, RSPO3, ADGRG1, PLS1, LIPG, CCDC80, CLCN7, ABCG5, C1orf226, FAM227B, CARD10, MGP, DNMT3L, PLPPR1, RGS2, ZNF165, FAAH2, TRABD2B, TNNC1, UMOD, NPHS1, TMEM45B, ENPP6, ITPR3, FBP1, CAPN12, ADAMTS19, TRIM55, LHFPL6, ALOX12B, PPP2R2B, GATA5, SSTR5, SSC4D, C11orf52, LARGE2, ADGRG5, EFNA5, PAQR7, ASPDH, ANXA9, ABCA4, TJP3, ESPN, TRIM71, GAL3ST1, SPAG5, FABP4, TMEM238, TRIM50, TIGD4, PCP2, PLPP7, SBSPON, APELA, ADGRF1, DEFB1, FAM24B, HOXD8, SOWAHA, MECOM, TMEM52B, AOX1, IHH, OIT3, NR3C2, MACF1, SLC10A2, GPC3, NECTIN4, RNF128, PBLD, CIMIP6, TFEC, KNG1, SLC6A19, NR1I3, SHISA2, SYT9, CYP4A11, ESRRG, LGALS1, SLC6A13, SYT10, TLCD5, SLC44A4, SPINT1, NEURL3, RBBP8NL, GLTPD2, SLC4A1, CFAP91, SACK1B, SORL1, LRP2, SMIM5, SCD, AKR7A3, F5, CENPW, MYBPH, EAF2, BKGD, ALB, KRTCAP3, HOXD3, PALM3, MACC1, PHF21B, ACSM2A, ETNK2, MAB21L4, CHL1, CPE, CLDN2, SLC2A4, OVOL2, MNS1, DCDC2, SLC23A1, MCAM, TPD52, GAL3ST4, SUSD2, B3GNT4, ACOT12, FTCD, CD2AP, ANGPTL3, CYP3A7, AP1S3, ATP2C2, POU5F1, SIM2, NIPAL1, GYPC, ABTB2, AQP6, SLC22A6, RASSF7, CRB3, TBC1D24, CFAP251, LOC102724197, SLC13A3, ARSF, SLC52A3, FUOM, SERPINA1, BCAM, AJUBA, MYORG, C1QTNF12, PRR15L, KCNK10, PRRG4, LURAP1, RSPH14, SFRP1, TNNI1, SLC4A9, STAP1, GLIS3, CRYBB3, PDZK1IP1, FREM1, AGR2, ARAP2, UGT3A1, AEBP1, DNAI4, AK7, HOXB9, BSPRY, AP1M2, TOX3, CRYAA, STRA6, KCNJ15, NIBAN1, F12, KLK7, GALNT14, FETUB, CAMSAP3, HOOK1, ANTXR2, PODXL, HHLA2, SLC6A18, RAB3IP, C9, RIDA, TRPV6, RIPPLY1, NXPH2, TCEA3, EPHA1, SYT13, FREM2, PRR15, RADX, SLC5A9, WDR72, EVA1A, SYT6, IL36R, MMP7, AFP, GK, DCAF12L1, SMIM22, ABAT, CDH2, CXADR, SLC16A9, PNPLA1, CHST9, DMRT2, ZYG11A, A1CF, ITGB8, MIA2, B4GALNT3, CXCL6, TFCP2L1, HOXA4, EGF, ST14, EMX1, FRAS1, TINAG, GABRP, ZMYND12, ERBB4, CTAGE1, PKLR, OCLN, ACSBG2, LRATD2, SUSD4, ADGRF3, SLC9A2, ANXA6, GJB1, MMP11, FOLR3, KRT19, PCK2, FOXI1, PTH1R, C6orf132, GCNT2, AMDHD1, ANGPTL2, FGFR4, ATP12A, SLC9A3, LAD1, CYS1, UGT2A3, KRT18, KYNU, TMPRSS2, SETMAR, FMO5, NAAA, SLC34A2, TP53AIP1, HECW1, RHBG, CATIP, CMBL, CLCNKA, IFNLR1, DDX25, MAP3K13, TSTD1, TOM1L1, KIF12, ANXA13, ZNF385A, ACY3, CATSPERE, IQANK1, FOXC1, LYG1, CLNK, HAO2, AGMAT, MME, GCHFR, AGRN, GSTA2, SLC6A6, PLA2R1, SEMA3G, TENM2, HMGCS2, CDC50B, NEU4, CTSK, MST1, MYOM3, PEDS1, PROX1, SKAP1, TEX9, RHOBTB2, MARVELD2, CYB5A, MXRA7, GALNT18, PROM2, AP1S2, CDS1, CLDN16, LAMA4, FSTL4, B4GALNT2, ZSCAN4, GRAMD2A, ZBTB47, CRABP1, SPATA17, MAP3K15, LAMC2, POU2F3, C12orf75, CRIPTO, ANKRD2, GSTM3, PRRG2, F2RL1, RASSF6, SLC2A2, CTAGE6, MUC15, KLRG2, GCH1, CLDN8, PLPP4, PLAU, SIM1, SLC5A8, FSTL1, CERKL, B3GNT3, ABTB3, LHFPL2, XK, S100A2, ATP1B1, GP2, MYO5C, AKAP3, GPC5, ASB15, FGB, FGF9, TACSTD2, ITGB6, COL6A3, GMNC, PTPRO, NAT8, CDHR2, CCDC191, CLDN19, CEL, NUP62CL, C1orf115, SHH, RAB17, SLC47A2, ARMH4, TEKTIP1, EHF, C1orf116, PROC, PLXND1, ACSM3, PLAAT2, RAB25, SLC28A1, SPATA4, ESRRB, EPS8L1, PRAP1, CHP2, H2BC18, SPINK1, COL3A1, G6PC1, RNF157, KIRREL2, GRB7, ESRP1, SOWAHB, TMC1, SGK2, CNKSR3, NOS1, APCDD1L, SYNM, MT1F, TMEM213, SUCNR1, ATP6V0D2, MCCD1, PHLDA3, TIMP2, SHOC1, E2F1, VWA7, TMEM268, EMX2, CIT, DSC2, DUSP9, ANKRD55, WDR54, MATCAP2, FUT6, DNASE1, ERLN, KIFC3, UGT2B4, SOSTDC1, SERPINA5, GAREM1, SERPINA4, ELF5, H2AC25, PTGER1, RBP5, GADL1, MDH1B, ATP6V1G3, XPNPEP2, GPR160, N4BP3, NUAK2, OLFML1, TMEM61, COL4A3, SLC22A8, CYFIP2, KBTBD11, CR2, SLC30A8, HS6ST2, NUPR1, FCAMR, CYP4F2, CYP27B1, PIGR, RHCG, RNF183, DNAAF4, FBN3, PRSS8, DPEP1, KRT80, FAM47E, CDHR5, CDH9, LRR1, CCDC88A, ECHDC3, DSG2, SH3YL1, TRMT9B, TNFSF15, TSPAN12, LIPH, GSTO2, ATP6V1B1, GGH, ADM2, PPP1R12B, CBR3, SLC7A7, IL33R, MARVELD3, UPP2, SLC22A11, HRG, FADS2, FAM153A, CFAP43, HOXD4, FYB2, SORD, CHRNA4, TM4SF5, GABRA2, BAIAP2L2, TDRD5, PKP1, FOXQ1, SSPN, GATM, ATP6V1C2, TRIM10, SACK1H, VAV3, SLC1A1, MPPED2, SLC13A2, AKR7L, ACP3, ACSM2B, ADGRV1, CCDC160, SLC36A2, GABRB3, CBLC, IVNS1ABP, NAPSA, SLC34A3, PROM1, EPHX2, RAPGEF3, SLC6A12, NME5, TTPA, SLC16A12, C2CD2, EVPLL, CST9, SLC13A1, UGT2B11, TMEM72, ITGA2, HOGA1, LRRC36, CHMP4C, GLYAT, EHD2, CELF2, KCNH6, SLC30A2, ABCC6, LMTK3, HOXB8, DNER, PLEKHH2, VEPH1, GGT1, GPNMB, RDH12, GYPA, PDZK1, SAP30, SDR42E1, SFXN2, UPK1B, OTOGL, CHDH, C3orf52, PCDH1, AGMO, TRPM6, FAM151A, ELOVL7, RAET1E, NRK, SHANK2, RNF224, UGT2B7, ZCCHC24, AGXT2, NOX4, CRIPTO3, FGF5, USH1C, SYT7, CLMN, CLCNKB, CRYZ, GALNT3, PLG, TSPAN1, NDNF, TMEM232, ACADL, TNS4, MAL2, PROSER2, HNF4G, STXBP2, OVCH2, ALS2CL, ATP6V0A4, RPS6KA1, TRIM6, RAB19, CABP1, BICDL1, IGSF9, C1orf210, DYNLRB2, ILDR1, DNALI1, SPATA6L, HUNK, SLC26A1, CA10, OSTM1, ARHGEF38, PIK3C2G, RUNDC3B, SLC27A2, SCGB1D2, IDH2, CASZ1, MGAT5, RNF186, ADAMTS16, FRMD3, PDE10A, PARD6B, CRB2, UGT1A8, APOM, CTH, MOSPD1, BPI, CALB1, F11, GLB1L2, BICDL2, RAB3B, NEB, SPNS2, SLC9C1, DMGDH, SLC22A12, VEGFB, NEBL, SPAG17, WDR17, RBP2, NXN, SH2D4A, RNF152, TMEM82, CLDN3, SPMIP5, ADAMTS9, ABCB1, SLC22A4, TNNT2, OVOL1, SLC17A3, TANGO2, DHDH, RNF32, SCARB1, SMIM24, TNNI3K, PIK3IP1, DNAH6, KRT8, MAL, GPAT3, SEMA5A, SLC46A3, SLC16A5, LRRC73, SERPINA6, TTBK1, TMC4, ADH6, LPA, MT1G, SEC14L6, NPNT, NTN4, GATA2, ABCC2, SNTA1, AIF1L, SLC39A5, AKR1C2, HSD11B2, CYP24A1, CGN, FXYD4, MYH8, TMEM174, PLEKHA6, CCDC30, ADGRA2, WT1, TBC1D2B, VGLL1, MFSD6L, VAT1, TNFRSF11B, DDAH1, GRAMD1C, PPP1R14D, CDC42BPG, AMBP, SLC22A2, PLEKHG7, FAM167A, VSIG8, RBKS, SLC39A4, DNAI1, ANPEP, SLC7A13, EDAR, SMAGP, VTCN1, MOGAT2, NCCRP1, HPD, FGFR3, CR1, NR0B2, HAVCR1, FRG2C, MAP3K20, ADCY3, CADM1, FHIP1A, GYG1, NRCAM, UGT1A9, IRX6, CYP2C9, PROZ, EHHADH, FOXA3, GGACT, PPIL6, FLNB, LIPC, OSBPL3, ANKS4B, KLHL14, AMT, GCM1, RAB11FIP4, PLA2G4F, C1QA, CA2, TTC36, CYP8B1, SLC25A10, DIO1, SERPINF2, GSTA1, UGT2A1, ISM1, MAP1B, SLC22A7, BHMT, PATJ, CCN6, BICC1, SMLR1, OXT, PKP3, FAM227A, MIOX, TREH, LMX1B, SLC2A9, SLC3A1, ARHGAP1, ASRGL1, TLDC2, VWA5B1, FUT3, AK4, PTPRE, MTNR1A, BCO1, ZNF804B

Column: ncomms15816-s10.xlsx-Supp_Data_9-Unnamed_3
Caption: Supplementary Data 9Differentially expressed genes in cortical tuber compared to non-TSC brain. Differentially expressed genes included with log2 fold-change (TUB versus NB) +/- > 2 with FDR-adjusted p < 0.001 are included. T = t-statistic; B = b-statistic. See Methods
Genes (245): ID3, KCNV1, RNASE2, C4A, NPAS4, CD44, CSF1R, CASP1, POU3F1, TEX29, ITGAM, LY86, GNG13, CRHR2, DOK1, PRSS16, IGDCC4, PIK3R5, C3, CTXN3, KNG1, LAPTM5, PYCARD, PDE10A, EPCIP, CABP4, CYBB, MYO1F, GPR63, WDR49, EVC2, TNC, SIGLEC10, OR14I1, GJA1, RHO, APOBEC3F, LIMK2, CD33, ANXA1, SOWAHD, SPARC, NUPR1, TESPA1, GCNT4, SIRPB2, IKZF1, GDPD2, HLA-DMB, ANXA2, LRRC25, FCGRT, ANKRD34C, NSUN7, HLA-DRA, NCF4, POU6F2, PARD3, AEBP1, STAT4, TPBG, GALNT15, DOCK8, RFX4, ADORA3, S100Z, FCER1G, RPE65, CD300A, PHLDA2, DOCK2, PALLD, TNFSF14, SIGLEC8, CAPS, DLEC1, C19orf38, SERPING1, SAMSN1, CBLN2, NEK2, C1R, TLR2, HPGDS, PCDH8, C1QC, TBXAS1, KCNH5, ANGPT1, HTR3B, IL17REL, LPAR5, PTPN6, ONECUT2, C10orf105, CD99, CD86, LCTL, LAIR1, LCAT, BAG3, HCK, RNASE3, IL18, CD37, TRPV6, SLC16A9, IFITM3, CMTM3, PTAFR, EFEMP1, LPAR4, LILRA1, HCLS1, IL21R, TAGLN2, ARL11, PLEKHA4, CHI3L2, TREM2, SPATA31C1, RASAL3, COLEC12, FAM181A, HAPLN4, CLEC4M, CD84, B3GNT5, PLCD1, CHST6, EBI3, POMK, CAPG, PHYHD1, APBB1IP, BIN2, RNF135, WWTR1, C1QA, NPBWR2, ITGB4, PHKG1, GAL3ST4, WDFY4, RHBDF2, LAT2, IRF5, KCNA2, GPSM3, MCHR2, ITGB2, PLAAT4, KCNS1, SERPINA3, UBA7, RGS10, S100A6, SSPN, C1QB, HVCN1, LILRB1, OPN3, MILR1, PRTN3, AGTRAP, CABP1, TNNT2, SASH3, KRT83, ARRDC4, DDAH2, BTK, GFAP, TYROBP, FGD2, GOLGA6L1, APLNR, KRT5, CREB3L3, CIDEA, ANKRD22, AHNAK, DRGX, CARD9, PLP2, CLIC1, P2RY6, OPRM1, CCDC163, CD74, TMEM156, LST1, C4B, CYP21A2, HCST, S100A10, NMI, MATN2, GRIN2B, EMP3, IGFBP7, PLSCR4, COPZ2, SEC14L5, AIF1, HSD11B1, NEUROD6, SLC7A7, GNG12, RAB13, GLIS3, DPYSL3, PARP9, FBLN7, TAL1, ROS1, EVI2B, ENTREP1, AQP9, ZNF804B, DTNA, AQP4, GAB3, IGFLR1, FCGR1A, LPAR3, ABCC12, SYT16, DHRS9, ZNF460, TIPE2, VIM, FREM3, TNFRSF1A, STK31, ZNF483, NCKAP1L, SYT2, CASP6, TLCD2, ID4, ARHGAP6, CLEC18B, RNASE6, RBBP8NL
